Gene lists read by software from the paper's tables and supplementary files (Rummagene). Names were converted to human gene symbols, whatever the organism studied; row order is not kept.

Genes (1209): A2M, AAAS, ABCE1, ABHD11, ABRACL, ACAT2, ACOT9, ACP1, ACP5, ACTL6A, ACTR3, ACYP2, ADAM7, ADAM8, ADGRF4, ADK, ADM, AGPS, AHCY, AIDA, AIF1, AIMP2, AKNAD1, ALDH16A1, ALG13, ALG5, ALKBH3, ALKBH7, ALOX5AP, ANAPC11, ANAPC15, ANLN, ANXA1, AP1S1, AP2S1, AP3S1, APH1A, APOO, APRT, ARF1, ARF4, ARF5, ARG1, ARHGAP19, ARL1, ARL6IP4, ARL8B, ARPC4, ARPC5, ARPIN, ARPP19, ASB5, ASF1B, ASNSD1, ASPNAT, ATG4D, ATP5F1C, ATP5F1E, ATP5MC3, ATP5ME, ATP5MG, ATP5MK, ATP5PB, ATP5PF, ATP6V0B, ATP6V0E1, ATP6V1F, ATP6V1G1, AUP1, AURKA, AURKB, AVPI1, AXL, AZI2, B3GALT4, B3GALT5, B9D1, BABAM1, BAD, BAG1, BAK1, BANF1, BAX, BBLN, BCAS2, BCKDK, BCL10, BET1, BIN3, BIRC5, BIVM, BLOC1S3, BMP1, BOD1, BPGM, BRIP1, BRK1, BST2, BTD, BTF3, BUB1, BUB1B, BUD23, BUD31, BZW1, C1D, C1QA, C3AR1, CALR, CAMK1, CAPZA1, CARHSP1, CASP12, CASP3, CASQ2, CAV2, CCDC167, CCDC71L, CCL2, CCL8, CCNA2, CCNB1, CCNB2, CCNE1, CCNF, CCNG1, CCNG2, CCR1, CCR2, CCT2, CCT3, CCT4, CCT5, CCT6A, CCZ1, CD14, CD151, CD24, CD47, CD52, CD53, CD63, CDA, CDC20, CDC23, CDC25B, CDC25C, CDC26, CDC42, CDC42SE2, CDCA3, CDCA4, CDCA5, CDCA7L, CDCA8, CDK1, CDK2AP1, CDK4, CDKN2C, CDKN2D, CDKN3, CDSN, CEBPD, CENPA, CENPI, CENPK, CENPL, CENPP, CENPS, CENPU, CENPW, CENPX, CEP20, CETN2, CFB, CFL2, CGGBP1, CGRRF1, CH25H, CHCHD1, CHCHD2, CHCHD3, CHEK2, CHIC2, CHID1, CHMP1A, CHRDL1, CIAO2A, CIAO2B, CIB1, CIBAR1, CIP2A, CISD2, CITED1, CKLF, CKS1B, CKS2, CLBA1, CLCA2, CLDN12, CLDN17, CLEC4D, CLEC6A, CLEC7A, CLN5, CLN8, CLNS1A, CLP1, CLPTM1L, CMC2, CMPK1, CMPK2, CMTM6, CNEP1R1, CNFN, CNIH4, COA3, COA5, COMMD2, COMMD3, COMMD4, COMMD8, COPE, COPRS, COPS3, COPS4, COPS6, COPS9, CORO1A, COTL1, COX11, COX18, COX19, COX7A2, COX7C, COXFA4, CP, CPN1, CPNE1, CR1L, CRABP2, CRB3, CRELD2, CRIPT, CRLF2, CRYBB3, CSE1L, CSGALNACT2, CSN3, CSRP1, CSTB, CTHRC1, CTSB, CTSL, CXCL12, CYB561, CYB561D2, CYB5R4, CYBA, CYBB, CYBRD1, CYC1, CYCS, CYP20A1, CYRIB, DALRD3, DARS1, DBF4, DBI, DCPH1, DCTPP1, DCUN1D5, DDOST, DDX39A, DEPDC1, DERA, DERL1, DERL2, DGCR6, DGLUCY, DHFR, DHX58, DKKL1, DMAC1, DMKN, DNAJC10, DNAJC15, DNAJC19, DNAJC24, DNAJC9, DNASE1L1, DNPEP, DNPH1, DPH3, DPM3, DPY30, DR1, DRG1, DSEL, DSTN, DUS1L, DUSP19, DUT, DYNAP, DYNLL1, EBP, ECE2, ECM1, ECT2, EDEM1, EDEM2, EEF1AKMT1, EEF1G, EI24, EIF1AX, EIF2D, EIF2S1, EIF3I, EIF4A1, EIF4E, EIF4E2, EIF4EBP1, EIF5A, EIF6, ELF5, ELOF1, EMD, EMG1, EMP3, ENTPD6, ERCC1, ERG28, ERGIC2, ERH, ERI1, ERI2, ERP29, ERP44, ESD, ETV4, EXOSC9, FABP5, FAM111A, FAM156A, FAM162A, FANCC, FARS2, FASTKD2, FBL, FBXO4, FBXO6, FBXW2, FCER1G, FHL2, FKBP1A, FKBP9, FLNA, FLOT1, FLVCR1, FMC1, FNDC4, FSCN1, FTL, FUNDC1, FUOM, FXYD3, FXYD5, FYRD1, G0S2, G2E3, GABARAP, GALE, GALNT1, GBA1, GBP2, GBP3, GCAT, GCH1, GCSH, GEMIN2, GEMIN7, GEMIN8, GET3, GFER, GFUS, GINS1, GINS2, GINS4, GIPC2, GJB5, GK, GKN1, GLIPR2, GLO1, GLOD4, GLRX, GLRX3, GMFG, GMPPB, GNAI3, GNG10, GNG11, GNG5, GNPNAT1, GPAT3, GPNMB, GPR137B, GPR160, GPR87, GPT2, GPX1, GPX2, GPX4, GPX8, GREM1, GRHPR, GSDMA, GSDME, GSTM5, GSTT2, GSTZ1, GTF2A2, GTF2H3, GTF3A, H1-0, H2AX, H2AZ1, HACD4, HAT1, HAUS8, HAX1, HDAC3, HDDC2, HEBP1, HERC6, HFE, HGSNAT, HIKESHI, HINT1, HMGB2, HMGCL, HMGN2, HMOX1, HNRNPC, HPSE, HRAS, HSD17B2, HSD3B7, HSPB2, HSPBP1, HSPE1, HTRA1, IDI1, IFI27, IFI35, IFI44, IFIH1, IFIT1, IFIT3, IFITM1, IFITM2, IFITM3, IFNAR2, IFNGR1, IFT25, IFT57, IFTAP, IL10RB, IL13RA1, IL18, IL18BP, IL1A, IL20RA, IL33, IL36B, IL36G, IMMP1L, IMPA1, IMPDH2, INSIG2, INTS11, IPO5, IRF7, IRF9, IRGM, ISG15, ISY1, ITGB3BP, ITPA, JOSD2, JPT1, JPT2, KCMF1, KDELR1, KIF20A, KLF10, KLK10, KLK11, KLK8, KNSTRN, KRT14, KRT16, KRT17, KRT6A, KXD1, LAGE3, LAMP2, LAMTOR1, LAMTOR5, LARS2, LBR, LCMT1, LCN2, LDHA, LEPROT, LGALS1, LGALS3, LGALS7, LGALS9, LIG1, LIPA, LITAF, LMBR1, LMO1, LRRC40, LSM1, LSM3, LSM4, LSM6, LSM7, LY6D, LY6S, LYPD8, MAD2L1, MAL, MAL2, MALL, MALSU1, MANBA, MANF, MAPK13, MAPKAPK2, MAPKAPK5, MARCHF3, MARCHF5, MASTL, MCFD2, MCM5, MCM6, MCM7, MCRIP1, MCTS1, MCUB, MDFI, ME2, MED10, MED12L, MED21, MED28, MED30, MEDAG, MELK, MEMO1, METRN, METTL21A, METTL22, METTL9, MFF, MFSD11, MGAT2, MGAT4B, MGST1, MIEN1, MIIP, MIS18A, MITD1, MLF1, MLKL, MLX, MMADHC, MMP12, MMP3, MNAT1, MORF4L1, MORF4L2, MOSPD1, MPEG1, MPLKIP, MPP1, MPZL1, MPZL3, MRPL12, MRPL13, MRPL14, MRPL15, MRPL18, MRPL20, MRPL21, MRPL22, MRPL24, MRPL27, MRPL28, MRPL3, MRPL30, MRPL33, MRPL35, MRPL36, MRPL42, MRPL51, MRPL52, MRPL53, MRPL57, MRPS10, MRPS12, MRPS14, MRPS16, MRPS17, MRPS18C, MRPS22, MRPS23, MRPS24, MRPS25, MRTO4, MSL3B, MSMO1, MSR1, MSRB1, MT-CO3, MTCH2, MTHFD1L, MTMR11, MTX1, MTX2, MVB12A, MVK, MYCBP, MYDGF, MYL11, MYL6, MYOZ1, MZT1, NAA10, NAA20, NAA38, NAA50, NADK, NAMPT, NAP1L1, NAPRT, NAT2, NCAPG, NDC1, NDFIP2, NDUFA11, NDUFA6, NDUFA8, NDUFA9, NDUFAB1, NDUFB2, NDUFB6, NDUFB8, NDUFC1, NDUFS2, NDUFS4, NDUFV2, NEDD1, NEK2, NEURL3, NFU1, NGF, NHP2, NINJ1, NIP7, NIPA2, NIPAL2, NIPSNAP3B, NME1, NME2, NME3, NME4, NMI, NMRAL1, NOP9, NPL, NPM1, NPM3, NRAS, NRTN, NSL1, NSMCE1, NSMCE4A, NT5DC1, NUBP1, NUBP2, NUBPL, NUDCD1, NUDCD2, NUDCD3, NUDT21, NUDT5, NUDT7, NUF2, NUP160, NUP35, NUP37, NUP43, NUP93, NUSAP1, OAF, OAS2, OAS3, OAZ1, OAZ2, ODC1, ORC6, ORMDL1, ORMDL2, OSMR, OSTC, OTULINL, P4HB, PAFAH1B2, PAICS, PALS2, PAOX, PARP12, PARP9, PBK, PCBD2, PCLAF, PCNA, PDCD6, PDIA3, PDIA6, PDPN, PEPD, PERP, PEX16, PF4, PGAP2, PGK1, PGLYRP4, PGPEP1, PHB1, PHB2, PHLDA3, PIGA, PIGF, PIGQ, PIH1D1, PIMREG, PKIA, PKIG, PKM, PLAA, PLAC8, PLEK, PLEKHF2, PLEKHJ1, PLPP5, PLSCR1, PMF1, PNPO, PNPT1, PNRC2, POGLUT1, POLA1, POLD4, POLE3, POLR1D, POLR2F, POLR3K, POPDC3, PORCN, PPBP, PPIA, PPIB, PPIH, PPIL1, PPM1M, PPP1CA, PPP1CB, PPP1R11, PPP1R14C, PPP1R18, PPP1R2, PPP3R1, PPP4C, PRCP, PRDX1, PRDX3, PRDX4, PRELID2, PRIM1, PRIM2, PRKAR1A, PRMT1, PROS1, PRPF38A, PRR13, PRSS56, PSAT1, PSMA1, PSMA2, PSMA3, PSMA4, PSMA5, PSMA6, PSMA7, PSMB10, PSMB2, PSMB3, PSMB4, PSMB5, PSMB6, PSMB8, PSMB9, PSMC3, PSMD10, PSMD13, PSMD14, PSMD4, PSMD9, PSME2, PSMG4, PSPH, PTAFR, PTDSS1, PTGES3, PTGS1, PTMA, PTP4A1, PTPA, PTRH1, PTRH2, PTTG1, PVALB, PYCARD, RAB11A, RAB15, RAB1A, RAB29, RAB31, RAB5C, RAB5IF, RAB8A, RAB8B, RAB9A, RAC2, RACGAP1, RACK1, RAD51, RAD51B, RAN, RANBP1, RAP1A, RAP1B, RARRES2, RBBP4, RBL1, RBM3, RBM7, RCAN1, RCE1, REXO2, RFC2, RFC3, RFC5, RFESD, RGS10, RHOC, RIPK3, RNASEH2A, RNASEH2B, RNASEH2C, RNF114, RNF139, RNF141, RNF183, RNF7, RNH1, RP2, RPA1, RPA3, RPAIN, RPL27, RPL34, RPL41, RPLP1, RPP30, RPS2, RPS27L, RPSA, RRAS, RRAS2, RRM1, RRM2, RSAD2, RTCA, RTN4IP1, RTP4, S100A13, S100A16, S100A3, S100A4, S100A6, S100A7A, S100A8, S100A9, SAAL1, SAMHD1, SAMM50, SAR1A, SAR1B, SAT1, SBSN, SCD, SCX, SDCBP, SDF2L1, SDHC, SDHD, SEC11C, SEC13, SEC22A, SEC61B, SEC61G, SELENOF, SELENOH, SELENOK, SELENOP, SELENOT, SELENOW, SEM1, SENP3, SEPTIN10, SEPTIN2, SERP1, SERPINB2, SERPINB5, SERPINH1, SERTAD3, SF3B5, SH3BGRL, SHCBP1, SHISA5, SHMT1, SIN3B, SIVA1, SKA1, SKA3, SKAP2, SLC25A17, SLC25A26, SLC27A3, SLC30A4, SLC30A6, SLC35A3, SLC35B1, SLC35B2, SLC39A1, SLC39A11, SLC6A14, SLC71A2, SLC7A11, SLC7A2, SLIRP, SMC2, SMIM15, SMIM20, SMIM3, SMIM30, SMO, SMU1, SNAP23, SNRNP25, SNRNP40, SNRPA1, SNRPB2, SNRPC, SNRPD1, SNRPD2, SNRPE, SNRPF, SNRPG, SNU13, SNX11, SNX5, SOCS3, SP100, SPARC, SPC24, SPCS1, SPCS2, SPCS3, SPG21, SPHK1, SPIDR, SPINK5, SPP1, SPPL2A, SPRR1A, SPRYD7, SPTSSA, SRA1, SRGN, SRP19, SRP9, SRSF3, SRSF7, SRXN1, SSNA1, SSPN, SSR2, SSR3, SSR4, SSU72, STARD3NL, STAT1, STEAP4, STK16, STOM, STOML2, STRAP, STX18, SUMO1, SUMO2, SUMO3, SURF4, SUV39H1, SVBP, SWI5, SYCE2, SYS1, TACC3, TAF10, TAGLN, TAGLN2, TAP1, TARBP2, TBCB, TBCD, TCEAL9, TEFM, TESC, TFDP1, TFRC, TGFBI, THOC3, TIAL1, TIMCC, TIMM10B, TIMM13, TIMM17B, TIMM22, TIMM23, TIMM50, TIMM8B, TIMMDC1, TIMP1, TINF2, TIPIN, TK1, TLCD3A, TLR1, TLR4, TM4SF1, TM7SF2, TMBIM4, TMCO1, TMED1, TMED2, TMED3, TMED9, TMEM101, TMEM120A, TMEM126A, TMEM128, TMEM140, TMEM147, TMEM14C, TMEM154, TMEM158, TMEM160, TMEM165, TMEM167A, TMEM168, TMEM18, TMEM183A, TMEM192, TMEM205, TMEM208, TMEM218, TMEM219, TMEM242, TMEM243, TMEM256, TMEM258, TMEM33, TMEM41A, TMEM41B, TMEM43, TMEM45B, TMEM54, TMEM9, TMEM97, TMPO, TMPRSS11B, TMSB10, TNFRSF12A, TOMM20, TOMM22, TOMM40L, TOMM5, TOR1A, TOR1AIP2, TPGS1, TPM4, TPX2, TRADD, TRAM1, TRAPPC1, TRIM21, TRIM40, TRIM59, TRIP13, TRIQK, TRIR, TRNAU1AP, TSC22D1, TSEN34, TSLIG1, TSPAN31, TSPAN4, TSPO, TTC39A, TUBA1A, TUBA1B, TUBA1C, TUBA4A, TUBB, TUBB6, TUBD1, TUSC1, TVP23B, TXN, TXN2, TXNDC15, TXNL1, TXNL4A, TYMS, TYROBP, UAP1L1, UBA2, UBAC2, UBE2B, UBE2D3, UBE2J2, UBE2L6, UBE2M, UBE2S, UBE2V2, UCHL3, UFC1, UFM1, UHRF1, UPP1, UQCC2, UQCRC2, UQCRFS1, UQCRQ, URM1, USB1, USP18, USP50, VAMP3, VAMP4, VAV3, VBP1, VCAM1, VCF1, VCPKMT, VDAC3, VIM, VMP1, VPS29, VPS35, VTI1B, VWA5A, WDR45B, WDR55, WFDC2, WFDC5, XAF1, XDH, XTBD1, YIPF1, YIPF2, YIPF5, YWHAH, YWHAQ, ZBED5, ZBP1, ZDHHC13, ZDHHC16, ZFAND2B, ZNHIT1, ZSWIM7, ZWILCH
Column: 12974_2024_3062_MOESM2_ESM.xlsx-S2D-Mapped_UP_DEG-geneInfo-Supplemental_Table_S2D_Geneinfo_for_upregulated_DEG_in_RD1_RPE_versus_Nv_RPE_groups_mapped_by_ShinyGO_7_7

Genes (903): ABAT, ABCA4, ABCC1, ABHD2, ABI3BP, ABL1, ABR, ACE, ACE2, ACIN1, ACSF2, ACSL6, ACSM1, ADARB1, ADGRF5, ADGRL1, ADH1A, ADRB2, AFF1, AFF4, AGAP1, AGAP3, AGGF1, AGO1, AGO3, AGPAT3, AKAP1, AKAP8, ALDH2, ALDH3A1, ALDH5A1, ALOX15, AMER2, AMOTL1, AMPD2, AMT, ANK3, ANKRD11, ANKRD17, ANKRD44, ANP32A, ANPEP, ANTXR1, AP2A2, APBA1, APC, APLP1, APLP2, APOE, APP, APPL2, ARGLU1, ARHGAP35, ARHGEF11, ARHGEF12, ARID1B, ARNT2, ARRB1, ARRDC2, ART4, ASH1L, ASPH, ATF7IP, ATG13, ATP11A, ATP13A4, ATP1B2, ATP2B2, ATP6V0A1, ATRN, ATRNL1, ATXN2, BAIAP2L2, BASP1, BAZ2B, BBS1, BBX, BCAR1, BCAS1, BCLAF1, BCR, BEND5, BGN, BICD1, BICDL1, BICRAL, BLZF1, BMP4, BMP6, BMP7, BRAF, BRD1, BRD2, BRD3, BRPF3, BSDC1, CACNA1G, CALCOCO1, CAMSAP1, CAMSAP2, CAMSAP3, CAMTA2, CAPN6, CAPSL, CASC3, CASKIN1, CASKIN2, CAT, CAVIN1, CAVIN2, CBARP, CBX6, CBX7, CCAR1, CCAR2, CCDC186, CCDC92, CCND1, CCND2, CCNL1, CCPG1, CCSER2, CDC42BPA, CDK11B, CDO1, CDON, CDR2, CELF2, CEP164, CEP250, CERS6, CFH, CHD2, CHD3, CHD4, CHD6, CHD7, CHD8, CHDH, CHST10, CHST5, CILK1, CIPC, CLCN2, CLIC6, CLIP2, CLMN, CLSTN1, CNMD, CNNM1, CNTN1, COBL, COL12A1, COL4A3, COL4A4, COL8A1, COL8A2, COL9A3, CORO2B, CPLX2, CPNE5, CPT1A, CPXM2, CRACDL, CRB2, CREB3L2, CREBBP, CRIM1, CROCC, CRY2, CSAD, CSF1R, CTBP2, CTDP1, CTDSPL, CUEDC1, CUL3, CUX2, CX3CL1, CYFIP2, CYP27A1, CYTH1, DAAM2, DAB1, DAB2IP, DBP, DCN, DCTN1, DDAH1, DDHD1, DDX23, DHDH, DICER1, DIDO1, DLG2, DLG3, DLGAP1, DMPK, DMTF1, DMTN, DNAJB12, DNAJC11, DNAJC21, DNAJC6, DNASE1L2, DOCK7, DPYSL3, DROSHA, DSCAML1, DST, DUSP16, DUSP4, DYNC1LI2, DZIP1, EDNRB, EEF2K, EFNA3, EHBP1, EHD3, EIF2AK4, EIF3A, EIF5B, ELAC1, ELAVL3, ELFN1, ELMO2, ELOVL6, EML2, ENPEP, ENPP2, ENPP3, EPAS1, EPB41, ERMAP, ETV5, EVA1A, EZR, F3, FAAH, FAM107A, FAM114A2, FAM120C, FAM124A, FAM13A, FAM168A, FAM184A, FAM193A, FBLN2, FBRS, FBXW4, FGF1, FGF10, FGFR3, FHDC1, FHOD3, FILIP1L, FJX1, FKBP5, FLCN, FLT1, FLYWCH1, FMO2, FMO5, FNBP1, FNDC1, FNDC5, FNIP2, FOXJ2, FRAS1, FREM3, FRMD4A, FRMPD1, FRYL, FTO, FUS, FYCO1, GAB1, GAB2, GABPB2, GAN, GAS7, GATAD2B, GDF11, GFAP, GIGYF1, GIGYF2, GIT1, GLDC, GM2A, GNA12, GNAO1, GNG7, GNL2, GNL3L, GOLIM4, GOLM1, GPATCH1, GPC3, GPLD1, GPSM1, GRAMD1B, GRIK5, GRM8, GSTA3, GSTM1, GSTM2, HDAC5, HECTD4, HES1, HIP1, HK2, HLF, HMGCS2, HMGN5, HOOK3, HPS4, HSP90AA1, HSPA12A, HTATSF1, HUNK, ICOSLG, IDS, IGF2, IGFBP2, IGFBP5, IGLON5, IK, IL20RB, INAFM2, INO80, INPP5K, INSYN1, INTS4, IQGAP2, IQSEC1, IRAG1, IRAK2, ITGB8, ITPKB, ITPR1, JADE2, JAG2, JAKMIP2, JAM2, JARID2, JDP2, JMY, JPH4, KANK1, KANSL1, KANSL3, KAT6A, KAT6B, KATNIP, KBTBD11, KCNA2, KCNQ4, KCTD12, KCTD15, KDM3A, KDM4B, KDSR, KHDC4, KHSRP, KIDINS220, KIF13A, KIF1A, KIF1B, KIF21A, KIF21B, KIF3B, KIF5A, KLC1, KLC2, KLF11, KLF13, KLF9, KMT2A, KMT2E, KRABD3, KRT4, KRT75, KRT78, LAMB1, LARP1, LDB1, LENG8, LGI2, LIFR, LIG3, LIMA1, LIMCH1, LOXL4, LRAT, LRP1, LRP4, LRP6, LRP8, LRPAP1, LRRC8A, LTBP3, LTBP4, LYVE1, MACF1, MACO1, MADD, MALT1, MAML2, MAN2A2, MAN2B2, MAP1A, MAP1B, MAP2K7, MAP3K1, MAP3K5, MAP7, MAPK10, MAPK4, MAPK8IP3, MAPRE2, MARCHF9, MARF1, MBD6, MCHR1, MCU, MECP2, MED13L, MEIS2, MEN1, MFGE8, MFRP, MGAT3, MGAT5, MGLL, MIA3, MICAL3, MICALL2, MID1, MINK1, MLLT6, MLPH, MMRN2, MNMIP1, MNT, MPP2, MPPED2, MSI1, MT-ND5, MT-ND6, MTCL1, MTTP, MTUS1, MTX3, MUC1, MXD4, MXI1, MYCBP2, MYLIP, MYLK, MYO1D, MYO6, MYRF, MYRIP, NAA80, NACC2, NBEA, NBN, NBR1, NCAM1, NCOA1, NCOA4, NCOA6, NECAB1, NEO1, NEURL4, NFASC, NFAT5, NFE2L1, NFE2L2, NFIC, NFIX, NGFR, NIBAN1, NISCH, NKRF, NLK, NOL4L, NOLC1, NOP58, NOS1, NPHS1, NPNT, NPR1, NPR2, NPR3, NPTXR, NPY, NR1D1, NRBP2, NRIP1, NSD1, NSF, NT5E, NTM, NTN4, NTNG1, NTNG2, NTRK2, NUCLEOLIN, NUMB, NWD1, NYNRIN, OLFM1, OMG, OPTN, OSBP2, OSBPL6, OTUD7B, P3H2, PACSIN2, PADI2, PALLD, PALMD, PAN3, PAPSS2, PAQR9, PATL1, PBX1, PBX3, PCDH9, PCF11, PCGF2, PCIF1, PCM1, PDCD4, PDE1C, PDE4A, PDE4DIP, PDE5A, PDK2, PDXDC1, PDYN, PDZD2, PELI3, PER1, PER2, PER3, PFKFB2, PGAP1, PHACTR1, PHACTR2, PHF12, PHF2, PHF20, PHF3, PIEZO2, PIGB, PIK3C2B, PIK3CA, PIK3R1, PIP5K1B, PITPNC1, PITPNM1, PITPNM2, PITPNM3, PJA1, PKD1, PKP4, PLA2G7, PLCE1, PLCG1, PLCH2, PLCXD2, PLEKHG3, PLPP1, PLTP, PLXDC2, PLXNA1, PMM1, PNISR, PNN, PODXL2, POLR1G, POLR2A, POLR3G, POU3F3, PPARGC1A, PPFIA2, PPFIBP2, PPP1R13B, PPP1R37, PPP1R9B, PPP2R2C, PRDM2, PRELP, PRKACA, PRKCQ, PRKCZ, PRPF3, PRPF38B, PRPF8, PRR12, PRR14, PRR14L, PRRC2B, PRRC2C, PSAP, PSCA, PTGDS, PTK2B, PTPN21, PTPN3, PTPN9, PTPRD, PTPRJ, PTPRM, PTPRS, PTPRT, PURB, PWWP3A, PYGL, PYGM, R3HDM2, RAB11B, RAB11FIP3, RAB11FIP4, RABEP1, RABGAP1, RABGEF1, RAI1, RALGPS1, RAP1GAP, RAPGEF1, RAPGEF3, RAPGEFL1, RASGRF1, RASGRP3, RASSF8, RAVER2, RBBP6, RBL2, RBM15B, RBM20, RBM25, RBM5, RBM6, RDH10, REEP6, REPIN1, RET, RETREG1, REV3L, RGR, RGS9, RHBDF1, RHOBTB1, RHOBTB2, RINT1, RLBP1, RMND5A, RNF123, RNF150, RNF157, RNF220, RNF40, RORA, RORB, RPE65, RPRD2, RPS6KC1, RRP1, RSRC2, RTN1, RUNDC1, SAFB, SARM1, SATB1, SBF2, SBNO1, SCAF1, SCAF11, SCAF4, SCAPER, SCARF1, SCG3, SEC14L1, SEC63, SEL1L3, SEMA3D, SEMA4B, SENP6, SEPTIN3, SETD2, SETD7, SEZ6L2, SF1, SGMS2, SH3RF1, SHANK2, SHISAL1, SHTN1, SIK1, SIPA1L3, SIRPA, SIRT2, SIX3, SKIDA1, SLC12A6, SLC13A2, SLC13A3, SLC14A1, SLC15A2, SLC16A1, SLC16A11, SLC16A6, SLC17A9, SLC1A2, SLC22A17, SLC22A8, SLC24A1, SLC25A23, SLC38A1, SLC39A4, SLC4A11, SLC4A5, SLC6A6, SLC6A9, SLC7A8, SLC8A3, SLIT2, SLTM, SMAD9, SMARCA4, SMARCC1, SMARCC2, SMC1A, SMG6, SMG9, SNED1, SNPH, SNX31, SOBP, SOCS7, SORBS2, SORBS3, SORT1, SOS1, SOSTDC1, SOX10, SPARCL1, SPATA13, SPOCK1, SPOCK2, SPRY1, SPRY2, SPTAN1, SPTB, SPTBN1, SPTSSB, SRCIN1, SRGAP2, SRGAP3, SRPK2, SRRM2, SRSF4, SSBP3, ST3GAL1, ST6GALNAC2, STARD13, STOX2, STRA6, STXBP4, SUGP2, SULT1C2, SV2C, SVEP1, SYN3, SYNE3, SYNJ1, SYNRG, SYT7, TACC1, TADA3, TAF15, TAFA3, TARS3, TAX1BP1, TBC1D8, TCF4, TCP11L2, TECPR1, TENM2, TENT4B, TERF2, TFAP2A, TFAP2B, TFCP2L1, TGFBR3, TGFBRAP1, THBS1, THRA, THRB, THSD7A, TIMP2, TIMP3, TLCD3B, TLCD4, TLN2, TMEM108, TMEM72, TMEM8B, TNFAIP3, TNRC6A, TNRC6C, TNS1, TNS2, TNS3, TNS4, TOB2, TOM1, TOM1L2, TOP1, TOP2B, TOR1B, TOX, TPPP, TRAK1, TRAK2, TRIM44, TRIM56, TRIM7, TRPM3, TRPM7, TRPV4, TRRAP, TSC22D3, TSHR, TSPOAP1, TTC17, TTC28, TTC3, TTC36, TTC38, TTLL10, TTYH3, TUBB4A, TULP4, TUT1, TUT4, TXNIP, U2SURP, UBALD1, UBAP2, UBXN4, ULK2, UNC13C, UNC13D, UPB1, UPF2, UPF3B, USH2A, USP2, USP30, USP32, USP34, USP36, USP48, USP7, UTRN, VEGFA, VEZF1, VIPR2, VLDLR, VWA8, VWF, WAC, WASF3, WBP2, WFIKKN2, WHRN, WIPF3, WIPI1, WNT10A, WSCD2, WWC1, WWC2, XPC, YTHDC1, ZBTB12, ZBTB4, ZC3H11A, ZC3H18, ZC3H4, ZER1, ZFP62, ZHX2, ZHX3, ZKSCAN1, ZMYND11, ZMYND8, ZNF106, ZNF219, ZZZ3
Column: 12974_2024_3062_MOESM2_ESM.xlsx-S2J-Mapped_DN_DEG-geneInfo-Supplemental_Table_S2J_Geneinfo_for_downregulated_DEG_in_RD1_RPE_versus_Nv_RPE_groups_mapped_by_ShinyGO_7_7

Paper: PMC10964713
